Gene lists read by software from the paper's tables and supplementary files (Rummagene). Names were converted to human gene symbols, whatever the organism studied; row order is not kept.

Genes (6): AHSG TPO DDX41 TPI1 MB SFTPA1
Column: 414_2024_Article_3178.nxml-Table_3-Measurement

Paper: PMC11164820
